Paper: PMC9124755 (part 2 of 2)
Source: Rummagene, which extracts columns of genes from supplementary tables. Genes are given as human symbols even where the study used another organism, and not in the table's order.

Column: Table_3.xlsx-Table_S3-Table_S3_Genes_significantly_downregulated_and_upregulated_in_sepsis_patients
Caption: significantly downregulated, and 390 genes significantly upregulated in sepsis ( Supplementary Figure 1C and **Table S3**)  Click here for additional data file
Genes (866): ABLIM1 ABTB3 ACAP1 ACER3 ACSL1 ACSL4 ACVR1B ADA ADA2 ADAM9 ADGRE1 ADGRE3 ADGRG3 ADM AGFG1 AGK AGPAT2 AGPAT5 AGTPBP1 AHNAK AHSP AIM2 AKAP11 AKAP19 AKR1B1 ALAS2 ALDH1A1 ALDH9A1 ALPK1 ALPL ANKRD22 ANKRD36 ANKRD55 ANKRD9 ANXA1 ANXA3 APEX1 APOBEC3B APOL3 APRT ARG1 ARHGEF18 ARHGEF3 ARL4A ARL4C ARL8A ASGR2 ASPH ATIC ATP11B ATP5MC2 ATP6V1C1 ATP8B2 ATP8B4 ATP9A AUTS2 AZI2 B3GNT5 B3GNT8 BACH2 BANK1 BATF BCL11B BCL2A1 BCL9L BIN1 BIRC3 BLCAP BLNK BLOC1S1 BMX BPGM BST1 BTN3A1 BTN3A2 BTN3A3 C12orf57 C1GALT1C1 C1QB C3AR1 CA1 CA4 CACNA2D3 CALHM2 CAMP CAPG CARD16 CARD6 CASP5 CBLB CBX7 CCL5 CCNA1 CCND2 CCR3 CCR5 CCR7 CCT4 CCT6A CCT8 CD160 CD163 CD177 CD1D CD2 CD24 CD247 CD27 CD3D CD3E CD3G CD5 CD55 CD58 CD59 CD6 CD63 CD74 CD81 CD8A CD96 CDADC1 CDK5RAP2 CDKN1C CDKN2C CDKN2D CEACAM1 CEACAM21 CEACAM4 CEACAM6 CEACAM8 CEP78 CFAP20 CFAP298 CFD CHCHD10 CHCHD7 CHI3L1 CHIT1 CHMP5 CHMP7 CHPT1 CHST7 CIB1 CISD2 CKAP4 CLEC10A CLEC1B CLEC4D CLEC4E CLEC5A CLIC3 CLSTN1 CLU CMTM5 CNIH4 COL17A1 COMMD6 COMMD8 CORO2A COX7B COXFA4 CPA3 CPEB4 CPPED1 CPVL CR1 CRIP1 CRISP3 CRTAM CRTC3 CRY1 CSGALNACT2 CST3 CST7 CTCF CTDP1 CTSD CTSO CUTA CX3CR1 CXCR4 CXXC5 CYP1B1 CYP27A1 DAAM2 DACH1 DCUN1D1 DDAH2 DDHD2 DDX18 DDX21 DDX24 DDX27 DEFA4 DENND2D DHRS13 DHRS3 DHRS9 DNMT1 DOCK10 DPEP2 DPH3 DPP4 DPYSL2 DRAM1 DUSP6 DYRK2 DYSF ECHDC3 EEF2 EEIG1 EIF3A EIF3D EIF3E EIF3F EIF3H EIF3L EIF3M EIF4B EIF4E3 ELANE EMB EMILIN2 ENOPH1 ENTPD1 ENTPD7 ENY2 EOMES EPHX2 EPRS1 ERAP2 ERI1 ERLIN1 ERP29 ESYT1 ESYT2 ETS1 ETS2 EVI2A EVL EXOC6 EXOSC4 EXT1 F5 FAM117B FAM162A FAM20A FAM43A FAM53B FAR2 FBL FBXL16 FBXO21 FBXO30 FCAR FCER1A FCER1G FCGR1A FCMR FCRL3 FEM1C FES FGD4 FGF13 FGFBP2 FGL2 FHIP1B FHIT FKBP5 FLOT1 FLOT2 FLT3LG FN3KRP FNBP4 FNDC3B FOLR3 FSTL1 FTO FURIN FUS FUT7 FXYD5 FYN G0S2 GADD45A GALNT14 GALNT2 GAR1 GAS7 GATA2 GATA3 GBP1 GBP5 GCLM GGH GIMAP1 GIMAP4 GIMAP6 GIMAP7 GJB6 GK GLOD4 GLRX GNG11 GNLY GOLGA8A GPR160 GPR171 GPR18 GPR183 GPR84 GPRASP1 GRAMD1A GRB10 GRINA GRK6 GYG1 GYPB GZMA GZMB GZMH GZMK GZMM H1-2 H2BC21 H2BC5 HAT1 HBD HEBP2 HGF HIGD2A HIP1 HK3 HLA-DMA HLA-DMB HLA-DPA1 HLA-DPB1 HLA-DQA1 HLA-DRA HLA-DRB4 HMGB2 HMGN3 HNRNPA0 HNRNPA1 HNRNPH1 HNRNPR HOXB2 HP HPGD HSP90AB1 HSPA9 HSPD1 HTATSF1 HVCN1 IARS1 ICAM2 ID2 IDI1 IER3 IFI27 IFIH1 IFIT1 IFIT2 IFIT3 IFT20 IKZF2 IKZF3 IL10RA IL11RA IL18R1 IL18RAP IL1R1 IL1R2 IL1RN IL23A IL27RA IL2RB IL32 IL4R IL7R IMMT IMP3 IMPDH2 INPP4B IRAK3 IRF1 IRF8 ISCA1 ISOC1 ITGA2B ITGA4 ITGA7 ITGB7 ITK ITM2A ITPKC JAK1 JAK2 JARID2 JMJD6 KARS1 KBTBD7 KCNA3 KIF1B KL KLF2 KLHL2 KLRB1 KLRD1 KLRF1 KLRG1 KREMEN1 KRT23 LAIR1 LARS1 LAX1 LBH LCK LCN2 LDHA LDHB LDLRAP1 LEF1 LEPROTL1 LGALS2 LGALS8 LILRA3 LILRA5 LILRA6 LIMK2 LIN7A LIPA LMNB1 LPCAT2 LPIN1 LPXN LRG1 LRPPRC LRRC47 LRRN1 LRRN3 LTB LTB4R LTF LY75 LY86 LY9 LY96 LYAR LYSMD2 M6PR MACIR MAD1L1 MAF MAFG MAGED1 MAL MAML2 MAP2K6 MAP3K4 MAPK14 MARCO MATK MBOAT2 MCTP1 MCTP2 MCUB MEF2A MEF2C METAP1 METTL9 MGA MGAM MGST1 MID1IP1 MIF MKNK1 MMP8 MMP9 MOAP1 MORC2 MPEG1 MPHOSPH10 MPO MRI1 MRPS18B MRPS6 MS4A1 MS4A3 MS4A4A MSL3 MTF1 MTHFD2 MTR MTX1 MX1 MXD3 MYBL1 MYC MYCBP2 MYL9 MYOM2 NAAA NAIP NAP1L1 NARF NARS1 NBEAL2 NDST2 NDUFB1 NDUFB3 NELL2 NFATC2 NFATC3 NFE2 NHP2 NIPAL3 NKTR NLRC3 NLRC4 NLRP1 NMT2 NOB1 NOL11 NOP53 NOSIP NPM1 NQO2 NR1D2 NSA2 NSMCE3 NSUN3 NSUN7 NTNG2 NUCKS1 NUCLEOLIN NUDT4 NUDT9 NUP93 OCIAD2 OGFOD1 OLAH OLFM4 OPLAH ORM1 OSBPL1A OSCAR OSGEPL1 OSM OTULINL OXNAD1 P2RX1 P2RY10 P2RY8 PADI4 PAG1 PAQR8 PARN PARP1 PASK PCMT1 PCOLCE2 PCYOX1L PCYT1A PDCD10 PDCD4 PDE4B PDGFC PDSS1 PDZD8 PEBP1 PECAM1 PECR PF4V1 PFKFB2 PFKFB3 PGD PGLYRP1 PGS1 PHTF1 PI3 PID1 PIK3IP1 PILRA PJA1 PLAAT4 PLBD1 PLEK2 PLEKHA1 PLEKHO1 PLIN5 PLSCR1 POR PPBP PPM1K PPM1M PPP1CC PPP1R16B PPP1R3B PPP1R3D PPP3CC PPP4R2 PPTC7 PRAG1 PRF1 PRKACB PRKCH PRKCQ PRPF19 PRPF8 PRPS1 PRR5L PSMC6 PSTPIP2 PTGDS PTGER4 PTPN4 PTPRCAP PTX3 PUF60 PURA PYHIN1 QSOX1 QTMAN RAB13 RAB20 RAB32 RABGEF1 RALGAPA2 RANGRF RASGRP1 RBBP7 RBX1 RCAN3 RCC2 RELL1 REPS1 RETN RFTN1 RGL4 RHOH RHOU RNASE2 RNASE3 RNASE6 RNF125 RNF44 ROMO1 ROPN1L RORA RPL10A RPL12 RPL14 RPL15 RPL18 RPL19 RPL22 RPL23A RPL29 RPL3 RPL8 RPLP2 RPS15 RPS19 RPS23 RPS25 RPS27L RPS28 RPS4X RPS5 RPS6KA5 RRAS2 RRP1B RRS1 RSL24D1 RTL6 RTN1 RUNX2 RUNX3 S100A10 S100A12 S100A8 S100P S1PR5 SAMD3 SAMD8 SAMSN1 SAP30 SAR1B SATB1 SBK1 SCRN1 SDHAF3 SDR39U1 SEC31A SELP SEMA4A SERPINB1 SERPINB2 SESN2 SESN3 SET SF3A3 SFT2D2 SFXN1 SGK1 SH2B3 SH2D1B SH2D2A SH3GLB1 SH3YL1 SIAH2 SIDT1 SIGLEC5 SIGLEC9 SIPA1L2 SIRPG SIT1 SKAP1 SLAMF6 SLC11A1 SLC20A1 SLC22A4 SLC25A40 SLC25A6 SLC26A8 SLC36A4 SLC37A3 SLC38A1 SLC49A4 SLC66A3 SLC7A6 SLC9D1 SLCO4C1 SLPI SMAD3 SMARCE1 SMPDL3A SMS SNU13 SNX3 SOCS3 SORT1 SPN SPOCK2 SPTLC2 SRPK1 SSBP2 ST3GAL4 ST3GAL5 ST6GAL1 ST6GALNAC3 STAT4 STK3 STK39 STMN3 STOM STXBP2 SULF2 SULT1B1 SUN1 SYTL2 TAF15 TAF4 TAGAP TBC1D4 TBC1D8 TBC1D9 TBX21 TCF7 TCL1A TCN1 TDRD9 TENT4A TFDP1 TFF3 TFRC TGFA TGFBI TGFBR3 THBS1 THEM4 THEMIS TIAM1 TIFA TIGD3 TLE5 TLR5 TMEM120A TMEM158 TMEM203 TMT1B TMTC1 TNFAIP6 TNFRSF10B TNFRSF25 TOMM20 TOMM70 TOP2B TP53I3 TPST1 TRAF5 TRANK1 TRAT1 TREML1 TRIB2 TRIM44 TRPS1 TSHZ1 TSPAN2 TSPO TTC19 TTC39C TTC9 TTYH2 TXK TXN TXNDC17 TXNIP UBAP2 UBASH3A UBE2F UBE2H UBE2J1 UBE2L6 UGCG UHRF2 UPP1 USP11 UTP3 UTP4 UTRN VMA22 VNN1 VPREB3 VPS13C VSIG4 VSTM1 WDFY3 WDR11 WDR54 WFDC1 WIPI1 WSB1 XK XRCC6 XYLT1 YOD1 ZAP70 ZBTB4 ZDHHC19 ZDHHC3 ZFP36L2 ZMYND11 ZNF146 ZNF266 ZNF275 ZNF354A ZNF395 ZNF438 ZNF529 ZNF573 ZNF664 ZNF91 ZNHIT6

Column: Table_5.xlsx-Table_S5-Gene_symbol
Caption: S4 , genes in the brown module of the sepsis cohort (n = 477; **Table S5**)  Click here for additional data file
Genes (470): ABI3 ACER3 ACP6 ACSL3 ACVR1B ADA2 ADAM9 ADAMTS3 ADCY3 ADGRE1 AGAP4 AGFG1 AGTPBP1 AHNAK AIG1 AKR1C1 AKT1 ALCAM ALDH2 ALOX5AP AMD1 AMPD2 AMPD3 ANAPC13 ANKRD22 ANKRD55 ANXA1 ANXA2 ANXA3 APOL3 ARG1 ARL3 ARL8A ARMH1 ARRB1 ATP11A ATP11B ATP2C2 ATP6V1C1 ATP8B4 ATP9A AZI2 B3GNT5 BARD1 BATF BAZ1A BCL2A1 BHLHE40 BIK BLOC1S1 BMX BST1 BTG1 BTN3A1 BTN3A2 BTN3A3 C1GALT1C1 C1orf162 C2orf76 CA4 CABIN1 CAMP CAPG CAPN3 CARD6 CBX7 CCDC125 CCPG1 CCR2 CCR3 CD177 CD1D CD24 CD300LF CD63 CD74 CD86 CD99 CDADC1 CDK5 CEACAM1 CEACAM8 CEBPA CFD CHCHD7 CHI3L1 CHIT1 CHST11 CHST7 CHTF8 CKAP4 CKLF CLEC4D CLEC5A CMTM4 CNIH4 COCH COL17A1 CORO2A CPEB4 CPNE2 CPNE3 CPNE5 CPVL CREM CRISP3 CSF1R CST3 CST7 CUTC CYBB CYP19A1 CYP27A1 DACH1 DAPK1 DDAH2 DGKZ DHCR7 DHRS9 DLC1 DNASE1L1 DNASE2 DPY19L3 DPYSL2 DRAM1 DSE DUSP6 DYRK4 EAF2 EIF4E3 ELAPOR1 EMB EMILIN2 ENTPD7 ENY2 EPB41L3 EPB41L4B ERI1 ERO1A ETHE1 EXOC6 EXOSC4 F8 FAM110B FAM20A FAM53B FAR2 FBN1 FBP1 FBXO30 FBXW2 FCAR FCER1G FCN1 FCRL1 FEM1C FGF13 FIG4 FLOT1 FOLR3 FOXP1 FUCA1 FXYD5 G0S2 GABBR1 GADD45A GALNT14 GALNT2 GBE1 GCLM GCNT1 GFOD2 GIMAP4 GIMAP8 GJB6 GLRX GOLGA1 GPAT4 GPR137B GPR160 GPR84 GPX7 GRK6 GRPEL1 GSTP1 GTF2F2 GYG1 GYS1 HAT1 HEBP2 HGF HIP1 HK3 HLA-DMA HLA-DMB HLA-DPA1 HLA-DPB1 HLA-DRA HLA-F HMGB2 HP HPGD HS3ST3B1 HUWE1 HVCN1 IDI1 IER3 IFT20 IGFBP7 IL10 IL10RA IL1R2 ING2 INHBA IPO11 IRAK3 ISG20 ITGA7 ITGAM JARID2 JMJD6 KBTBD6 KCNMA1 KCTD6 KIF3C KIN KL KLF4 KLF7 KPNA4 LAIR1 LBH LCN2 LDHA LDLR LDLRAP1 LFNG LGALS2 LILRA5 LILRA6 LIN7A LMO2 LNPK LPCAT2 LPIN2 LRPAP1 LRRN1 LST1 LTB LTB4R LTF LY86 LYRM1 MAD2L2 MAFG MAML2 MAP2K6 MARCKSL1 MERTK METTL9 MID1IP1 MINDY2 MLLT6 MMP8 MMP9 MPEG1 MRPS18C MS4A14 MS4A4A MS4A6A MS4A7 MSRA MTF1 MTMR11 MXRA7 NAAA NAGK NAIP NANS NCOR2 NDST2 NDUFAF1 NECAB1 NEDD4 NHERF1 NLK NLRC4 NMRAL1 NOSIP NQO2 NR2E1 NSMCE2 NTSR1 NXT2 OAT OLFM4 OPLAH OSCAR OSM OTULINL P2RY8 P4HA1 PADI4 PAG1 PAM PANK3 PARL PATL2 PCGF3 PCMT1 PCOLCE2 PCYT1A PDE4D PDGFC PDLIM2 PDSS1 PECR PEPD PFKFB2 PFKFB3 PGD PGLYRP1 PGM2 PGM2L1 PGS1 PHACTR2 PI3 PIK3AP1 PIM2 PIM3 PLB1 PLBD1 PLEKHG1 PLEKHG3 PLEKHO1 PLP2 PLSCR1 PLXNB2 PNPLA1 PNPLA6 PPA2 PPM1M PPM1N PPP1R9B PPT1 PRELID1 PRSS33 PRUNE2 PSME1 PSTPIP2 QSOX1 QTMAN RAB20 RAB32 RAB33A RABGAP1L RABGEF1 RBKS RETN RGL4 RHOU RNASE6 RNF141 RPL26L1 RPS6KA5 RRAGD RTN1 S100A10 S100A12 S100A8 S100P SAMD8 SAMHD1 SAMSN1 SAR1B SCPEP1 SDHAF3 SEC24A SEL1L3 SERPINB1 SERPINB2 SERPINB9 SESN2 SFT2D2 SFXN1 SGK1 SGMS2 SH2B3 SIGLEC9 SIL1 SKI SLC1A3 SLC25A28 SLC25A40 SLC2A6 SLC36A4 SLC44A1 SLC46A2 SLC66A3 SLC7A7 SLC9D1 SLCO4C1 SLFN5 SLK SMAD1 SMPDL3A SMS SNX30 SOCS3 SPINT2 ST3GAL5 ST6GALNAC3 STIMATE STOM STXBP2 SULT1B1 SVIP TAGAP TBC1D7 TBC1D8 TCN1 TDRD9 TFF3 TGFBI TIFA TIGD3 TIPARP TIPE3 TLE1 TMEM165 TMEM169 TMEM184B TMEM70 TMT1B TNFAIP2 TNFRSF10D TNIK TNS3 TP53I3 TPM4 TPST2 TRMT6 TRPS1 TSC22D3 TSLIG1 TSPAN2 TSPO TTYH2 TXNIP UBA6 UBE2E2 UBE2J1 UGCG UPB1 UPP1 VCAN VNN1 VPS35 VPS54 VSTM1 VWA5A WASHC3 WIPI1 WSB1 ZDHHC19 ZDHHC3 ZFAND2A ZFP36L2 ZNF362 ZNF438
